Source: Rummagene, which extracts columns of genes from supplementary tables. Genes are given as human symbols even where the study used another organism, and not in the table's order.

Genes (18): AZGP1, BTC, CD163, CTRB2, ECHS1, FGF2, MAPRE1, NCR3, NUDCD3, PARK7, PCYOX1, PILRA, PRPSAP1, PTK2B, PTPRJ, RAB3D, RBKS, SERPIND1
Column: JCPE-53-127-s001.xlsx-SupplementaryTable1-Unnamed_1

Genes (195): A2M, AARS1, ACBD7, ACLY, ADIPOQ, AIF1L, AKR1C4, ANTXR1, ANXA1, ANXA2, APOE, ARFIP1, ASIP, ASPH, ATOX1, ATP1B2, BOLA1, BTG2, C1orf198, CA12, CA8, CADM1, CAPN2, CAT, CCL11, CCL17, CD300C, CDCP1, CDH17, CDNF, CDON, CHGA, CHST9, CLIC4, CNTN1, COL11A2, COL3A1, COMT, CRADD, CRHBP, CRISP2, CROT, CSNK2B, CST5, CST6, CTSA, CTSO, CXCL8, CYB5A, DEF6, DVL2, EIF4G2, ELANE, ENO1, ENTPD1, F11, FABP2, FBP2, FCRLB, FLII, FLT4, FN1, FOXJ2, GALNT10, GCLM, GHRL, GLCE, GNPNAT1, GNRH2, GOLM2, GP6, GPI, GPX1, GRHPR, GSR, GXYLT1, HABP4, HDGFL3, HEXIM2, HIBCH, HOMER2, HSF1, HSPA1A, HSPG2, ICAM1, IGF1R, IGSF8, IL10RB, IL11RA, IL12B, IL12RB1, IMPDH1, INHBA, ITLN1, KPNB1, KRT20, LARGE1, LAYN, LCN2, LEAP2, LGALS8, LGMN, LMAN2, LRRTM4, MANBA, MANEA, MAPK12, MARK3, MGP, MICA, MMP9, MPG, MPL, MSMP, MX1, MXRA7, MYG1, NADK, NANS, NCAM1, NEO1, NPNT, NPTX1, NUDT2, NUDT5, OXT, PALM, PARP1, PATE4, PCBD2, PEAR1, PEBP1, PHPT1, PIK3CG, PITPNA, PKDCC, PKLR, PLA2R1, PLAU, PLD3, PLXND1, POGLUT3, PPA1, PPIC, PPIL1, PROK2, PSMB1, PTGDS, PTHLH, PYY, QPCTL, REG3G, RNASE6, RPL12, RPS10, SBDS, SEMA3E, SEMA7A, SERPINA12, SFTPD, SHANK3, SHMT1, SLAMF7, SMAP1, SNAP29, SPDEF, SPINK9, SPON2, SRC, ST3GAL1, SUMO3, SYT11, TACO1, TAPBPL, TAX1BP3, TFF2, THBS1, THBS3, THPO, TIGIT, TMEM25, TNF, TNFSF14, TOR1AIP1, TOR1AIP2, TRIP10, TTL, TXNDC12, UROD, UTS2, VASN, VOPP1, VTA1, XPNPEP1, ZG16B
Column: JCPE-53-127-s001.xlsx-SupplementaryTable2-Unnamed_1

Paper: PMC12695451
